Gene lists read by software from the paper's tables and supplementary files (Rummagene). Names were converted to human gene symbols, whatever the organism studied; row order is not kept.

Genes (18): C4A C3 POLR3F SUPT20H NUCLEOLIN C5 POLR3H PLAC8 CD82 C12orf57 C7 TBL1XR1 BBS9 POLR3G C9 C6 C2 CKLF
Column: main.nxml-Table_2-Criteria_code; main.nxml-Table_3-Criteria_code; main.nxml-Table_8-Criteria_code

Paper: PMC11128871
